Paper: PMC9716034 (part 2 of 2)
Gene lists read by software from the paper's tables and supplementary files (Rummagene). Names were converted to human gene symbols, whatever the organism studied; row order is not kept.

Column: Table2.XLSX-LBMD-related_DEGs
Caption: Click here for additional data file
Genes (708): ABCA7, ABCE1, ABHD14A-ACY1, ABL1, ABR, ABRAXAS2, ACAA2, ACBD3, ACP1, ACTA2, ACTN1, ACTR2, ACVR1B, ADA, ADAM15, ADAM17, ADAP1, ADCY9, ADISSP, ADORA1, ADSS2, AGA, AGER, AGPAT2, AGPAT3, AIMP1, AIMP2, AKR7A2, ALDH1A1, ALOXE3, ANAPC1, ANP32E, ANXA2, ANXA6, AOAH, APBB1IP, APH1A, APOE, APOLD1, APP, ARF5, ARHGAP25, ARHGAP44, ARHGEF1, ARHGEF6, ARL4C, ARMCX3, ASCC1, ASF1B, ASRGL1, ATN1, ATP10D, ATP2A3, ATP5F1D, ATP5MG, ATP9B, BANF1, BBX, BCL10, BCL2L1, BCL6, BCL7B, BICD2, BLOC1S1, BLTP2, BMS1, BOP1, BPI, BSG, BTAF1, BTBD2, BTG2, BTN2A1, BTN3A2, BUD23, C1orf56, C2orf68, CA4, CACNA1A, CACNA2D3, CACNB1, CAMP, CANT1, CAPZA2, CARHSP1, CASC3, CASP1, CASP3, CBR1, CBX6, CCDC28A, CCNB1IP1, CCNJ, CCNL1, CCR1, CCT7, CD1C, CD2BP2, CD37, CD68, CD83, CDC34, CDK5RAP1, CDKN2D, CDV3, CDYL, CEBPA, CEBPE, CEP170B, CEP192, CFAP20, CFAP298, CHD9, CHEK2, CHMP1A, CHP1, CHRNA2, CIRBP, CKAP4, CLCF1, CLCN7, CLDND1, CLIC2, CLIC3, CLK2, CLK4, CLUH, CNDP2, CNIH4, CNOT1, COMMD10, COPA, COQ7, COX7C, CPM, CPNE7, CSF2RB, CSNK1A1, CSTF1, CTBP1, CTDSP1, CTNNB1, CTSD, CUL2, CYRIA, CYSLTR2, DAP3, DAXX, DCTD, DCUN1D4, DDA1, DDB2, DDX1, DDX18, DDX19A, DDX21, DDX23, DDX52, DDX54, DELE1, DGUOK, DHX15, DICER1, DMTF1, DNAJB14, DNAJC10, DNAJC4, DPF2, DPP8, DROSHA, DTX2, DUSP3, DUSP6, DUSP7, DVL1, DYNLRB1, E2F1, E2F3, ECE1, EDAR, EEF1B2, EEF2, EGR1, EGR2, EGR3, EIF2B1, EIF4A3, EIF4G1, EIF5, ELANE, ELF1, ELP4, EMC3, ENOPH1, ENTPD1, ENTPD4, EP300, EPHX1, EPS15L1, ERCC5, ERGIC2, EXOC3, EZH1, F5, F7, FABP5, FAM111A, FAM162A, FAM89B, FASTKD1, FCGR2C, FH, FLNA, FLOT2, FOS, FOSB, FOXO3, FRAT2, FTO, FUBP1, FUT6, FXN, FXYD5, FYCO1, FZD2, FZR1, GABPA, GALK2, GCLM, GDAP2, GDI2, GGPS1, GIT1, GIT2, GLG1, GLT8D1, GNAI3, GNL1, GOLPH3, GPN3, GRINA, GRIP2, GRK6, GSAP, GSN, GTF2F1, GTPBP1, H2AC14, H6PD, HAMP, HDGF, HDLBP, HGS, HIPK1, HIRA, HK3, HLA-DPB1, HLA-DQB1, HNRNPA1, HNRNPA3, HNRNPC, HNRNPD, HNRNPUL1, HOMER3, HP, HPGD, HSPA14, HSPA9, HSPH1, IARS1, IDE, IDS, IER2, IFRD1, IFT25, IL19, IL1RAPL2, IMP3, INTS5, INTS8, IPO5, IQCB1, IRAG2, IRF4, IRF8, ISG20L2, IST1, ITGAL, ITGB3BP, ITPKB, IVNS1ABP, JOSD1, JUN, JUNB, JUND, KANSL2, KARS1, KCNJ2, KDM2A, KDM4B, KDM6B, KHDC4, KIAA0040, KIAA0930, KIDINS220, KLF2, KLF7, KMO, KRABD4, KRIT1, KRT31, LAIR1, LAMP2, LAMP5, LARP4B, LAT, LCN2, LILRA4, LIMK2, LMAN2L, LMBR1L, LMO2, LONRF1, LPIN1, LST1, LTF, LUC7L3, LYN, LYPLA2, MAK16, MAN1B1, MAP1S, MAP3K1, MAP3K12, MAP3K3, MAP3K4, MAP3K7, MAP4K4, MAZ, MBD1, MCRS1, MED15, MED27, MEPCE, METTL3, MFAP1, MFAP3, MGAT1, MGAT4B, MINK1, MIOS, MLF2, MMP24OS, MPHOSPH10, MRM2, MRPL22, MRPL39, MRPL42, MRPS14, MRPS18B, MRTFB, MTIF2, MTMR1, MYH9, MYLIP, MYO18A, NAA35, NARS2, NASP, NBEAL2, NCAN, NCBP1, NDUFA7, NDUFB8, NELFB, NEMP1, NFE2, NFKB2, NFKBIA, NGRN, NHEJ1, NIT1, NME4, NOC3L, NOL12, NOLC1, NOP16, NOP53, NPC1, NPRL2, NR1D1, NR3C1, NRP2, NUDT21, NUDT9, NUP54, NXPH3, NXT2, OARD1, ODAD2, OGFRL1, OGT, OPA1, ORAI2, ORC3, OSER1, OSGEP, P2RX6, P2RY14, PACSIN2, PAF1, PAICS, PALM, PARP8, PARVA, PAXBP1, PCBP2, PCMT1, PDCD1, PDCD10, PDCL3, PDLIM2, PDLIM7, PEX19, PEX3, PFDN4, PGAP6, PHLDA1, PIAS1, PIK3R4, PKN1, PLCB3, PLEC, PLEKHA2, PLIN2, PLK3, PMAIP1, PNISR, PNRC1, POGLUT1, POLB, POLD3, POLDIP2, POLR2F, POR, PPIE, PPIF, PPIG, PPIH, PPP1CC, PPP1R14B, PPP1R15A, PPWD1, PRELID3B, PRKAA1, PRMT2IP, PRP4K, PSMA7, PSMB4, PSMD3, PSPC1, PTAFR, PTCD3, PTEN, PTGES2, PTGIR, PTP4A1, PTP4A2, PTPA, PTPN4, PTPRA, QPCT, RAB11FIP3, RAB1B, RAB33B, RAB8A, RAB8B, RALB, RAN, RANBP1, RANGAP1, RAP2B, RARS1, RASA3, RBBP4, RBM25, RBM38, RC3H2, RENBP, RESF1, RFC4, RFC5, RGS14, RHBDF2, RHOG, RIC8B, RIPK2, RMND5A, RNASE6, RNF13, RNF40, RNFT1, RP2, RPL10, RPL12, RPL15, RPL23, RPL27A, RPLP0, RPRD1A, RPS2, RPS6KA2, RPS6KB1, RPS6KB2, RRAS, RRP7A, RTCB, RUFY2, RUFY3, RUVBL2, S100A11, SAC3D1, SAP130, SAP18, SART3, SCAF11, SCAMP2, SCMH1, SCNM1, SDHA, SDHAF1, SEC22B, SEC23A, SEC31B, SECISBP2L, SECTM1, SEMA6A, SENP6, SERBP1, SERPINF1, SF3B1, SF3B4, SFTPC, SGSH, SH2B2, SH3BGRL3, SH3GLB2, SH3YL1, SHLD2, SHMT2, SINHCAF, SIPA1, SIRPB1, SKP1, SLC10A1, SLC25A11, SLC25A14, SLC25A36, SLC25A37, SLC2A5, SLC30A1, SLC4A2, SLC6A12, SLC6A13, SLC75A1, SMARCA4, SMARCD3, SMC6, SMG9, SNRNP35, SNRPA1, SNRPE, SNX1, SNX5, SNX6, SOCS3, SOX4, SPATA2L, SPINT1, SQOR, SRC, SREBF2, SRGAP2, SRGN, SRPK2, SRSF5, SRSF7, SRSF8, SSBP2, SSR4, ST6GALNAC4, STARD3, STARD7, STARD8, STAU2, STK4, STX7, STXBP2, STYXL1, SUPT20H, SUPT7L, SYDE1, SYNGR1, TAGLN2, TAOK3, TBC1D10B, TBC1D2, TBCD, TBP, TCL1A, TCN2, TCOF1, TENT5A, TEX261, TFAM, TFRC, THADA, THG1L, THOC1, TIA1, TIAL1, TIMM10B, TIMP3, TK2, TLK1, TMEM230, TMEM50B, TMUB2, TNFRSF21, TNFRSF8, TNIP1, TNIP2, TNKS2, TOLLIP, TOPBP1, TPM4, TRAK2, TRAM1, TRIB1, TRIM25, TRIM28, TRIM52, TRMT13, TSC2, TSC22D2, TSC22D4, TSPAN13, TSR3, TSSC4, TTC1, TTC13, TTC4, TUBGCP2, TUT7, TXNIP, TYMP, U2AF2, UBA1, UBE2D1, UBE2D2, UBE2N, UBE4A, UBTF, UMPS, URGCP, USP9X, VAMP4, VAT1, VGF, VPS39, VPS8, VPS9D1, VSIG4, WDR41, WDR6, WDTC1, WIPI2, WSB2, WWP1, XDH, XRCC4, YARS1, YIPF2, YIPF6, YY1AP1, ZBED5, ZDHHC6, ZEB2, ZFC3H1, ZFP36, ZFP36L1, ZFPL1, ZMYM6, ZMYND8, ZNF211, ZNF232, ZNF26, ZNF264, ZNF292, ZNF33B, ZNF358, ZNF586, ZNF652, ZNF764, ZNF771, ZNF85, ZSWIM8, ZZEF1

Column: Table1.XLSX-GeneList-Symbol
Caption: Click here for additional data file
Genes (1375): A2M, ABCC4, ACKR1, ACKR2, ACKR3, ACKR4, ACO1, ACTA1, ACTG1, ACVR1B, ACVR1C, ACVR2A, ACVR2B, ACVRL1, ADA2, ADAR, ADCYAP1R1, ADIPOQ, ADIPOR1, ADIPOR2, ADM, ADM2, ADRB1, ADRB2, ADRM1, AEN, AGER, AGRP, AGT, AGTR1, AGTR2, AHNAK, AIMP1, AKT1, AKT2, AKT3, ALB, AMBN, AMELX, AMH, AMHR2, ANGPT1, ANGPT4, ANGPTL1, ANGPTL2, ANGPTL3, ANGPTL4, ANGPTL5, ANGPTL6, ANGPTL7, ANOS1, ANXA6, AP3B1, APLN, APLNR, APOBEC3A, APOBEC3C, APOBEC3F, APOBEC3G, APOBEC3H, APOD, APOH, APOM, AQP9, AR, ARAF, AREG, ARG2, ARRB1, ARTN, AVP, AVPR1A, AVPR1B, AVPR2, AZGP1, AZU1, B2M, BACH2, BCL10, BCL3, BDNF, BECN1, BID, BIRC5, BLNK, BMP1, BMP10, BMP15, BMP2, BMP3, BMP4, BMP5, BMP6, BMP7, BMP8A, BMP8B, BMPR1A, BMPR1B, BMPR2, BPHL, BPI, BPIFA1, BPIFA2, BPIFA3, BPIFB1, BPIFB2, BPIFB3, BPIFB4, BPIFB6, BPIFC, BRAF, BRD8, BST2, BTC, BTK, C3, C3AR1, C5, C5AR1, C5AR2, C8G, CACYBP, CALCA, CALCB, CALCR, CALCRL, CALR, CAMP, CANX, CARD11, CASP3, CAT, CBL, CBLB, CBLC, CCK, CCL1, CCL11, CCL13, CCL14, CCL15, CCL16, CCL17, CCL18, CCL19, CCL2, CCL20, CCL21, CCL22, CCL23, CCL24, CCL25, CCL26, CCL27, CCL28, CCL3, CCL3L1, CCL3L3, CCL4, CCL4L1, CCL4L2, CCL5, CCL7, CCL8, CCN1, CCN2, CCN3, CCR1, CCR10, CCR3, CCR4, CCR5, CCR6, CCR7, CCR8, CCR9, CCRL2, CD14, CD19, CD1A, CD1B, CD1C, CD1D, CD1E, CD209, CD22, CD244, CD247, CD28, CD320, CD3D, CD3E, CD3G, CD4, CD40, CD40LG, CD48, CD70, CD72, CD74, CD79A, CD79B, CD81, CD86, CD8A, CD8B, CDC42, CDH1, CDK4, CDNF, CELA1, CER1, CETP, CGA, CGB1, CGB2, CGB3, CGB5, CGB7, CGB8, CHGA, CHGB, CHIT1, CHP1, CHP2, CHUK, CIITA, CKLF, CLCF1, CLDN4, CLEC11A, CLEC4M, CMA1, CMKLR1, CMTM1, CMTM2, CMTM3, CMTM4, CMTM5, CMTM6, CMTM7, CMTM8, CNTF, CNTFR, COLEC10, COLEC12, CORT, CR2, CRABP1, CRABP2, CREB1, CRH, CRHR1, CRHR2, CRIM1, CRIPTO, CRIPTO3, CRLF1, CRLF2, CRLF3, CRP, CSF1, CSF1R, CSF2, CSF2RA, CSF2RB, CSF3, CSF3R, CSH1, CSH2, CSHL1, CSK, CSPG5, CSRP1, CST4, CTF1, CTLA4, CTSB, CTSE, CTSG, CTSL, CTSS, CX3CL1, CX3CR1, CXCL1, CXCL10, CXCL11, CXCL12, CXCL13, CXCL14, CXCL16, CXCL17, CXCL2, CXCL3, CXCL5, CXCL6, CXCL8, CXCL9, CXCR1, CXCR2, CXCR3, CXCR4, CXCR5, CXCR6, CYBB, CYLD, CYSLTR1, CYSLTR2, DAXX, DCD, DCK, DDX17, DEFA1, DEFA1B, DEFA3, DEFA4, DEFA5, DEFA6, DEFB1, DEFB103A, DEFB103B, DEFB104A, DEFB104B, DEFB105A, DEFB105B, DEFB106A, DEFB106B, DEFB107A, DEFB107B, DEFB108B, DEFB110, DEFB112, DEFB113, DEFB114, DEFB115, DEFB116, DEFB118, DEFB119, DEFB121, DEFB123, DEFB124, DEFB125, DEFB126, DEFB127, DEFB128, DEFB129, DEFB130A, DEFB130B, DEFB131A, DEFB131B, DEFB132, DEFB134, DEFB135, DEFB136, DEFB4A, DEFB4B, DES, DHX58, DKK1, DLL4, DMBT1, DUOX1, DUOX2, EBI3, ECD, ECPAS, EDN1, EDN2, EDN3, EDNRA, EDNRB, EED, EGF, EGFR, EIF2AK2, ELANE, ELAVL1, ELN, ENDOU, ENG, EPGN, EPO, EPOR, EPPIN, ERAP1, ERAP2, EREG, ESM1, ESR1, ESR2, ESRRA, ESRRB, ESRRG, F2R, F2RL1, FABP12, FABP2, FABP3, FABP4, FABP5, FABP6, FABP7, FABP9, FAM3B, FAM3C, FAM3D, FAS, FASLG, FCER1G, FCGR2B, FCGR3A, FCGR3B, FCGRT, FCN2, FGA, FGF1, FGF10, FGF11, FGF12, FGF13, FGF14, FGF16, FGF17, FGF18, FGF19, FGF2, FGF20, FGF21, FGF22, FGF23, FGF3, FGF4, FGF5, FGF6, FGF7, FGF8, FGF9, FGFR1, FGFR2, FGFR3, FGFR4, FGFRL1, FGR, FIGNL2, FLT1, FLT3, FLT3LG, FLT4, FOS, FPR1, FPR2, FSHB, FSHR, FURIN, FYN, GAL, GALP, GALR2, GALR3, GAST, GBP2, GCG, GCGR, GDF1, GDF10, GDF11, GDF15, GDF2, GDF3, GDF5, GDF6, GDF7, GDF9, GDNF, GFAP, GH1, GH2, GHR, GHRH, GHRHR, GHRL, GHSR, GIP, GIPR, GKN1, GLP1R, GLP2R, GMFB, GMFG, GNAI1, GNLY, GNRH1, GNRH2, GNRHR, GPER1, GPHA2, GPHB5, GPI, GPR17, GPR32, GPR33, GRAP2, GRB2, GREM1, GREM2, GRK2, GRN, GRP, GSK3B, GUCA2A, GZMB, HAMP, HBEGF, HCK, HCST, HDAC1, HDGF, HDGFL3, HFE, HGF, HJV, HLA-A, HLA-B, HLA-C, HLA-DMA, HLA-DMB, HLA-DOA, HLA-DOB, HLA-DPA1, HLA-DPB1, HLA-DQA1, HLA-DQA2, HLA-DQB1, HLA-DRA, HLA-DRB1, HLA-DRB3, HLA-DRB4, HLA-DRB5, HLA-E, HLA-F, HLA-G, HMGB1, HMOX1, HNF4A, HNF4G, HRAS, HRG, HSP90AA1, HSP90AB1, HSPA1A, HSPA1B, HSPA1L, HSPA2, HSPA4, HSPA5, HSPA6, HSPA8, HTN1, HTN3, HTR1A, HTR3A, HTR3B, HTR3C, HTR3D, HTR3E, IAPP, ICAM1, ICAM2, ICOS, IDO1, IFI30, IFIH1, IFITM1, IFNA1, IFNA10, IFNA13, IFNA14, IFNA16, IFNA17, IFNA2, IFNA21, IFNA4, IFNA5, IFNA6, IFNA7, IFNA8, IFNAR1, IFNAR2, IFNB1, IFNE, IFNG, IFNGR1, IFNGR2, IFNK, IFNL1, IFNL2, IFNL3, IFNLR1, IFNW1, IGF1, IGF1R, IGF2, IGF2R, IGH, IGK, IGL, IKBKB, IKBKE, IKBKG, IL10, IL10RA, IL10RB, IL11, IL11RA, IL12A, IL12B, IL12RB1, IL12RB2, IL13, IL13RA1, IL13RA2, IL15, IL15RA, IL16, IL17A, IL17B, IL17C, IL17D, IL17F, IL17RA, IL17RB, IL17RC, IL17RD, IL17RE, IL18, IL18R1, IL18RAP, IL19, IL1A, IL1B, IL1R1, IL1R2, IL1RAP, IL1RN, IL2, IL20, IL20RA, IL20RB, IL21, IL21R, IL22, IL22RA1, IL22RA2, IL23A, IL23R, IL24, IL25, IL26, IL27, IL27RA, IL2RA, IL2RB, IL2RG, IL3, IL31, IL31RA, IL32, IL33, IL33R, IL34, IL36A, IL36B, IL36G, IL36R, IL36RN, IL37, IL38, IL3RA, IL4, IL4R, IL5, IL5RA, IL6, IL6R, IL6ST, IL7, IL7R, IL9, IL9R, ILK, INHA, INHBA, INHBB, INHBC, INHBE, INPP5D, INS, INS-IGF2, INSL3, INSL4, INSL5, INSL6, INSR, IREB2, IRF1, IRF3, IRF5, IRF7, IRF9, ISG15, ISG20, ISG20L2, ITGAL, ITGAV, ITGB2, ITK, JAG1, JAG2, JAK1, JAK2, JUN, JUND, KCNH2, KDR, KIR2DL1, KIR2DL2, KIR2DL3, KIR2DL4, KIR2DL5A, KIR2DS1, KIR2DS3, KIR2DS4, KIR2DS5, KIR3DL1, KIR3DL2, KIR3DL3, KITLG, KL, KLKB1, KLRC1, KLRC2, KLRC3, KLRC4, KLRD1, KLRK1, KNG1, KRAS, LACRT, LALBA, LANCL1, LAT, LBP, LCK, LCN1, LCN10, LCN12, LCN15, LCN2, LCN6, LCN8, LCN9, LCNL1, LCP2, LEAP2, LECT2, LEFTY1, LEFTY2, LEP, LEPR, LGMN, LGR4, LGR5, LGR6, LHB, LHCGR, LIF, LIFR, LILRB3, LIMS1, LMBR1, LMBR1L, LOC102723407, LOC102724971, LPA, LRP1, LRSAM1, LTA, LTB, LTB4R, LTB4R2, LTBP1, LTBP2, LTBP3, LTBP4, LTBR, LTF, LYN, LYZ, MALT1, MANF, MAP2K1, MAP2K2, MAP3K14, MAP3K8, MAPK1, MAPK14, MAPK3, MAPK8, MAPT, MARCO, MASP1, MASP2, MAVS, MBL2, MC1R, MC2R, MC3R, MC4R, MCHR1, MCHR2, MDK, MET, MIA, MICA, MICB, MIF, MLN, MLNR, MMP12, MMP9, MPL, MPO, MR1, MSR1, MSTN, MTNR1A, MTNR1B, MUC4, MUC5AC, MX1, MX2, MYDGF, NAMPT, NCK1, NCK2, NCOR2, NCR1, NCR2, NCR3, NDP, NDRG1, NEDD4, NENF, NEO1, NFAT5, NFATC1, NFATC2, NFATC3, NFATC4, NFKB1, NFKBIA, NFKBIB, NFKBIE, NFKBIZ, NFYA, NFYB, NFYC, NGF, NGFR, NLRX1, NMB, NMBR, NOD1, NOD2, NODAL, NOS1, NOS2, NOX1, NOX3, NOX4, NOX5, NPFF, NPPA, NPPB, NPPC, NPR1, NPR3, NPY, NR0B1, NR0B2, NR1D1, NR1D2, NR1H2, NR1H3, NR1H4, NR1I2, NR1I3, NR2C1, NR2C2, NR2E1, NR2E3, NR2F1, NR2F2, NR2F6, NR3C1, NR3C2, NR4A1, NR4A2, NR4A3, NR5A1, NR5A2, NR6A1, NRAS, NRG1, NRG2, NRG3, NRG4, NRP1, NRP2, NRTN, NTF3, NTF4, NTS, NUDT6, OAS1, OASL, OBP2A, OBP2B, OGFR, OGN, OLR1, OPRD1, OPRK1, OPRL1, OPRM1, ORM1, ORM2, OSGIN1, OSM, OSMR, OSTN, OXT, OXTR, PAEP, PAK1, PAK2, PAK3, PAK4, PAK5, PAK6, PCSK1, PCSK2, PDCD1, PDF, PDGFA, PDGFB, PDGFC, PDGFD, PDGFRA, PDGFRB, PDGFRL, PDIA2, PDIA3, PDK1, PDYN, PENK, PF4, PF4V1, PGC, PGF, PGLYRP1, PGLYRP2, PGLYRP3, PGLYRP4, PGR, PGRMC2, PI15, PI3, PIK3CA, PIK3CB, PIK3CD, PIK3CG, PIK3R1, PIK3R2, PIK3R3, PIK3R5, PLA2G2A, PLAAT4, PLAU, PLAUR, PLCG1, PLCG2, PLSCR1, PLTP, PLXNA1, PLXNA2, PLXNA3, PLXNA4, PLXNB1, PLXNB2, PLXNB3, PLXNC1, PLXND1, PMCH, PML, PMP2, PNOC, POMC, PPARA, PPARD, PPARG, PPBP, PPIA, PPP3CA, PPP3CB, PPP3CC, PPP3R1, PPP3R2, PPP4C, PPY, PRDX1, PRDX2, PRF1, PRKCA, PRKCB, PRKCG, PRKCQ, PRL, PRLH, PRLHR, PRLR, PROC, PROCR, PROK1, PROK2, PRTN3, PSMB8, PSMC1, PSMC2, PSMC3, PSMC4, PSMC5, PSMC6, PSMD1, PSMD10, PSMD11, PSMD13, PSMD14, PSMD2, PSMD3, PSMD4, PSMD5, PSMD6, PSMD7, PSMD8, PSME1, PSME2, PSME3, PSPN, PTAFR, PTGDR, PTGDR2, PTGDS, PTGER1, PTGER2, PTGER3, PTGER4, PTGFR, PTGS2, PTH, PTH1R, PTH2, PTH2R, PTHLH, PTK2, PTK2B, PTN, PTPN11, PTPN6, PTPRC, PTX3, PYY, QRFP, R3HDML, RABEP1, RABEP2, RAC1, RAC2, RAC3, RAET1E, RAET1G, RAET1L, RAF1, RARA, RARB, RARG, RASGRP1, RASGRP3, RBP1, RBP2, RBP4, RBP5, RBP7, REG1A, REG3G, RELA, RELB, RETN, RETNLB, RFX5, RFXANK, RFXAP, RHOA, RIGI, RLN1, RLN2, RLN3, RNASE2, RNASE3, RNASE7, RNASEL, ROBO1, ROBO2, ROBO3, RORA, RORB, RORC, RSAD2, RXFP1, RXFP2, RXFP3, RXRA, RXRB, RXRG, S100A1, S100A10, S100A11, S100A12, S100A13, S100A14, S100A16, S100A2, S100A3, S100A5, S100A6, S100A7, S100A7A, S100A8, S100A9, S100B, S100G, S100P, S100Z, S1PR1, S1PR2, SAA1, SAA2, SBDS, SCG2, SCGB3A1, SCT, SCTR, SDC1, SDC2, SDC3, SDC4, SECTM1, SEM1, SEMA3A, SEMA3B, SEMA3C, SEMA3D, SEMA3E, SEMA3F, SEMA3G, SEMA4A, SEMA4B, SEMA4C, SEMA4D, SEMA4F, SEMA4G, SEMA5A, SEMA5B, SEMA6A, SEMA6B, SEMA6C, SEMA6D, SEMA7A, SEMG1, SEMG2, SEPTIN7, SERPINA3, SERPIND1, SFTPA1, SFTPA2, SFTPD, SH2D1A, SH2D1B, SH3BP2, SHC1, SHC2, SHC3, SHC4, SKIC2, SLC10A2, SLC11A1, SLC22A17, SLC29A3, SLC40A1, SLIT1, SLIT2, SLPI, SLURP1, SOCS1, SOCS3, SOD1, SORT1, SOS1, SOS2, SP1, SPAG11A, SPAG11B, SPINK5, SPP1, SRC, SST, SSTR1, SSTR2, SSTR5, STAB2, STAT1, STAT3, STC1, STC2, STING1, SYK, SYTL1, TAC1, TACR1, TAFA1, TAFA2, TAFA3, TAFA4, TAFA5, TANK, TAP1, TAP2, TAPBP, TAPBPL, TBK1, TCF7L2, TCHHL1, TEC, TEK, TFR2, TFRC, TG, TGFA, TGFB1, TGFB2, TGFB3, TGFBR1, TGFBR2, TGFBR3, THBS1, THPO, THRA, THRB, TIE1, TINAGL1, TK2, TKFC, TLR1, TLR2, TLR3, TLR4, TLR7, TLR8, TMPRSS6, TMSB10, TMSB15A, TMSB15B, TMSB4X, TMSB4Y, TNC, TNF, TNFAIP3, TNFRSF10A, TNFRSF10B, TNFRSF10C, TNFRSF10D, TNFRSF11A, TNFRSF11B, TNFRSF12A, TNFRSF13B, TNFRSF13C, TNFRSF14, TNFRSF17, TNFRSF18, TNFRSF19, TNFRSF1A, TNFRSF1B, TNFRSF21, TNFRSF25, TNFRSF4, TNFRSF6B, TNFRSF8, TNFRSF9, TNFSF10, TNFSF11, TNFSF12, TNFSF13, TNFSF13B, TNFSF14, TNFSF15, TNFSF18, TNFSF4, TNFSF8, TNFSF9, TOR2A, TPM2, TPT1, TRAF3, TRH, TRHR, TRIM22, TRIM27, TRIM5, TRPC4AP, TSHB, TSHR, TSLP, TUBB3, TXK, TXLNA, TYK2, TYMP, TYROBP, UBR1, UBXN1, UCN, UCN2, UCN3, ULBP1, ULBP2, ULBP3, UMODL1, UNC93B1, UTS2, UTS2B, VAV1, VAV2, VAV3, VCAM1, VDR, VEGFA, VEGFB, VEGFC, VEGFD, VGF, VIM, VIP, VIPR1, VIPR2, VTN, WFDC2, WFIKKN1, WNT5A, XCL1, XCL2, XCR1, ZAP70, ZC3HAV1, ZC3HAV1L, ZYX
